Paper: PMC10162568
Gene lists read by software from the paper's tables and supplementary files (Rummagene). Names were converted to human gene symbols, whatever the organism studied; row order is not kept.

Column: pone.0285415.s004.xlsx-S4_完成_2-Gene_name
Caption: proteins in the eight serum samples, of which 342 proteins met the analysis criteria (**S4 Table**)  All proteins met the analysis criteria.(XLSX)  Click here for additional data file
Genes (281): A1BG, ACTA1, ACTB, ACTBL2, ACTR3, ADAMTS13, ADAMTSL2, AFP, AGRN, AGT, AHSG, ALB, ALDOA, ALDOB, ALOX15, AMBP, ANGPTL3, ANTXR1, ANTXR2, AOC3, APBB1, APOA1, APOA4, APOA5, APOB, APOC1, APOC2, APOC4, APOD, APOE, APOH, APOM, ARF3, ARHGAP45, ARPC4, AZGP1, B2M, BCHE, BHMT, BPIFB1, BPIFB4, BTD, C1QA, C1QB, C1QC, C1R, C1S, C2, C3, C4BPA, C4BPB, C5, C6, C7, C8A, C8B, C8G, C9, CALR, CAMP, CANT1, CAPN1, CAPNS1, CCL14, CD44, CD5L, CEL, CFB, CFH, CFHR5, CFI, CFP, CLEC3B, CLU, CNTN1, COL12A1, COLEC10, COLEC11, COMP, CP, CPB2, CPN1, CPN2, CPS1, CRP, CRTAC1, CSNK1G1, CTSB, CTSZ, DPYS, DSG2, ECM1, EFEMP1, EHD3, EIF4A2, ENPP2, EXT1, EXT2, EXTL2, F10, F11, F12, F13A1, F13B, F2, F8, F9, FBLN1, FBLN5, FBN1, FCN1, FCRL4, FERMT3, FETUB, FGA, FGB, FGG, FGL1, FLNA, FN1, FSTL1, FTH1, FTL, GC, GDI1, GOLM1, GP1BA, GPLD1, GPX3, GUSB, HABP2, HBB, HGD, HGFAC, HP, HRG, HSP90AA1, HSP90AB1, HSP90B1, HSPA5, HSPG2, IGF2R, IGFALS, IGFBP2, IGFBP3, IGFBP4, IGFBP5, IGFBP7, IL1RAP, ITGB1, ITIH1, ITIH2, ITIH3, ITIH4, ITM2B, JCHAIN, KCTD12, KNG1, KRT1, KRT10, KRT3, LBP, LCP1, LDLR, LRG1, LRP1, LTF, LUM, MAN2B1, MASP1, MASP2, MBL2, ME1, MMP19, MMP2, MMP9, MSN, MST1, NCAM1, NELL2, NID1, NOTCH3, OMD, P4HB, PAM, PARVB, PCOLCE, PCYOX1, PDGFRB, PDIA3, PEPD, PIGR, PKM, PLA1A, PLA2G7, PLG, PLS1, PLTP, PON3, POSTN, PPBP, PRDX2, PRG4, PROC, PROS1, PSAP, PSMA1, PSMA2, PSMA3, PSMA5, PSMA6, PSMA7, PSMB1, PSMB2, PSMB3, PSMB4, PSMB5, PSMB6, PSMB7, PSMB8, PTPRF, PTPRS, PTX3, PYGL, QSOX1, RAB10, RAB11A, RAP1B, RBP4, RELN, RNASE4, RSU1, SELENOP, SERPINA1, SERPINA11, SERPINA3, SERPINA4, SERPINA5, SERPINA7, SERPINC1, SERPIND1, SERPINE1, SERPINE2, SERPINF1, SERPINF2, SERPING1, SERPINI1, SHBG, SLC12A4, SOD3, SPP1, SSC5D, TF, TFRC, TGFB1, TGFBI, TGFBR3, TGOLN2, THBS1, THBS4, TIMP1, TIMP2, TIMP3, TKT, TLN1, TNC, TPM2, TTR, TUBB4B, TXNDC5, UGP2, VCAM1, VCL, VSIG4, VTN, VWF, WDR1, YWHAB, YWHAE, YWHAG, YWHAZ

Column: pone.0285415.s002.xlsx-S2-Gene_Symbol
Caption: under- expressed genes are shown in Table 1, and all DEGs are shown in **S2 Table**  All differentially expressed genes.(XLSX)  Click here for additional data file
Genes (1236): A2M, AACS, ABCA13, ABCB1, ABCB10, ABCF1, ABHD12B, ABI3, ABRAXAS2, ACADM, ACER2, ACKR1, ACOT7, ACSBG1, ACTA1, ACTA2, ACTG2, ACTN4, ADAM22, ADAMTS1, ADAMTS5, ADAMTSL3, ADCY5, ADD2, ADGRA3, ADGRF5, ADGRL4, ADGRV1, AEBP1, AHNAK, AIFM1, AKAP12, AKAP5, ALAD, ALAS1, ALAS2, ALDH18A1, ALDH5A1, ALOX5AP, ALYREF, AMMECR1, AMOTL2, ANAPC7, ANGPT1, ANGPTL1, ANK3, ANKRD29, ANKRD50, ANKRD6, ANLN, ANP32A, ANP32B, ANTXR1, ANTXR2, AP1B1, AP4B1, APBB2, APEX1, APOE, APOL5, APP, AQP1, ARF4, ARHGAP28, ARHGAP29, ARHGAP42, ARHGAP5, ARHGEF17, ARHGEF19, ARHGEF25, ARHGEF26, ARID3A, ARID5B, ARPP21, ARRDC3, ASH1L, ASIP, ASPM, ATAD2, ATAD5, ATF4, ATIC, ATP13A3, ATP1A1, ATP1B1, ATP5F1A, ATP5MC1, ATP5PB, ATP5PF, ATP8B4, AURKA, AURKB, BAZ1A, BCAR1, BCL9, BEND7, BGN, BID, BIN2, BLTP1, BMP6, BMX, BPGM, BPIFB4, BRCA2, BSG, BUB1, BUB1B, BUB3, BZW2, C1QC, C1QL4, C1R, C1S, C3, CA1, CA2, CA6, CACNA1D, CACNB2, CACNG2, CAD, CADM1, CALCOCO2, CALD1, CALM1, CALM3, CALR, CAMP, CAND1, CANX, CAP2, CARD8, CASKIN2, CASTOR1, CAT, CAV2, CAVIN1, CBX3, CBX5, CC2D2A, CCAR1, CCDC141, CCDC146, CCDC38, CCDC80, CCDC88A, CCDC92, CCL14, CCL2, CCL8, CCM2, CCN5, CCNB2, CCNE1, CCNE2, CCR5, CCSER2, CCT4, CCT5, CCT8, CD109, CD2BP2, CD55, CD63, CD86, CD99, CDC20, CDC23, CDC42BPG, CDC45, CDC6, CDCA2, CDCA3, CDCA7L, CDCA8, CDH7, CDKN2C, CDO1, CDT1, CDV3, CEBPE, CENPE, CENPK, CENPQ, CENPW, CEP152, CEP57, CEP72, CFAP298, CFAP46, CFD, CFL2, CHAC1, CHAF1A, CHD6, CHD9, CHEK2, CHMP4B, CHRNA1, CHST11, CIAO2A, CIP2A, CKAP2L, CKAP4, CLCN3, CLEC1B, CLIC1, CLINT1, CMYA5, CNN1, CNN3, CNRIP1, CNTLN, CNTN1, COCH, COMP, COQ10B, COX4I1, COX5B, CPLX2, CPNE8, CPOX, CREBBP, CREG1, CRIM1, CRISP2, CRYAB, CS, CSE1L, CSF1, CSGALNACT1, CSRP1, CSTB, CTNNB1, CTR9, CTSA, CTSB, CTSC, CTSG, CTTN, CTTNBP2, CUEDC2, CUL5, CUL9, CXCL10, CXCL12, CXCR4, CYCS, CYFIP1, CYP1A1, CYP1B1, CYP21A2, CYRIA, CYYR1, DAAM2, DAB2, DAB2IP, DAG1, DBF4, DBI, DCBLD1, DCK, DCLK2, DCTN3, DDOST, DDX11, DDX27, DDX39A, DDX46, DEPDC1B, DEPP1, DES, DGKD, DGKZ, DHRS1, DHX37, DIAPH3, DIXDC1, DLG2, DLGAP5, DMD, DNAH10, DNAJA1, DNAJB4, DNAJC19, DNMBP, DNPH1, DOC2B, DOCK1, DOCK4, DOK2, DPP6, DPYSL3, DSN1, DST, DSTN, DTX3, DTX3L, DUT, DYSF, E2F3, E2F7, E2F8, ECM2, EFHC2, EFHD1, EGFL7, EGFR, EHD3, EIF2S1, EIF2S2, EIF3A, EIF3B, EIF3J, EIF4A1, EIF4G1, EIF5B, ELANE, ELMO1, EMCN, ENAH, ENO2, ENPEP, ENPP6, ENTREP1, EPB41, EPB41L2, EPB41L4B, EPHB1, EPN2, EPOR, EPRS1, ERCC6L, ERH, ERICH5, ERICH6, ERP29, ESCO2, ESPL1, ETS1, ETS2, EXOSC4, EXPH5, EZH1, F5, FAM111A, FAM120A, FAM13A, FAM13B, FAM13C, FAM149A, FAM20C, FANCB, FANCD2, FANCL, FANCM, FASTKD2, FAT1, FAT4, FBL, FBLN7, FBXO9, FBXW7, FERMT2, FGD1, FGD4, FGD5, FGFR1, FHL1, FHL3, FIGN, FILIP1, FILIP1L, FKBP3, FKBP8, FLNB, FLOT1, FMO2, FMO3, FNIP2, FOXO1, FREM2, FRMD4B, FRMD6, FRZB, FSTL1, FXYD1, FXYD6, FYCO1, FZD7, GABARAPL2, GABBR1, GABRA1, GADD45A, GADD45G, GALNT1, GAPDH, GASK1B, GATA2, GATA3, GCAT, GCDH, GDNF, GDPD5, GEN1, GFI1B, GFRA2, GGPS1, GLRX3, GLUL, GM2A, GMPS, GNA12, GNAI1, GNAZ, GNGT2, GNL3, GOLIM4, GP1BB, GP9, GPC3, GPC4, GPCPD1, GPI, GPR83, GPX1, GRB14, GRINA, GSPT1, GTF2A1L, GTF2F1, GTF3C1, GTPBP4, GTSE1, GULP1, GYPC, H1-2, H2AC20, H2AZ2, HACD4, HDGF, HEATR5A, HEATR9, HEBP2, HELLS, HIC2, HIP1, HJURP, HK1, HMBS, HMCES, HMCN1, HMGA1, HMGB1, HMGB2, HMGB3, HMGN2, HMGXB3, HMMR, HMOX1, HNF4G, HNRNPA2B1, HNRNPD, HNRNPK, HNRNPM, HPGD, HSD17B12, HSP90AA1, HSP90B1, HSPB1, HSPB8, HSPH1, HTR3B, HUS1, HYOU1, IDH2, IFNGR1, IFT43, IFT56, IGF2, IGF2BP3, IL13RA2, IL15RA, IL1RN, ILF2, ILF3, INF2, INPP5A, INTS6, IPO5, IQCJ-SCHIP1, IQGAP2, IQGAP3, IRF8, ISCA1, ISYNA1, ITGA1, ITGA2, ITGA2B, ITGA8, ITGAV, ITGB1, ITGB3, ITGB5, JAG1, JAKMIP3, JMY, KANK2, KAZN, KBTBD7, KCNK2, KCNMB2, KCTD10, KCTD3, KDM5B, KDR, KEL, KHDRBS3, KIAA0586, KIF11, KIF13A, KIF15, KIF18B, KIF1A, KIF1B, KIF20A, KIF20B, KIF22, KIF23, KIF5B, KIRREL1, KITLG, KLF5, KLHDC3, KLHL14, KPNB1, KRAS, LAMB1, LARGE1, LARP7, LARS1, LATS1, LATS2, LEF1, LETM2, LIG1, LIMS1, LLPH, LMAN1, LMAN1L, LMAN2, LMCD1, LMNB1, LMO3, LMO4, LMOD1, LNP1, LOC102724594, LONRF1, LRP5, LRPPRC, LRRC8C, LRRFIP2, LRRN3, LSM3, LSS, LTBP2, LTBP4, LTF, LYAR, LYVE1, LYZ, MACF1, MACROH2A1, MAGI1, MAMDC2, MAN2A1, MAP1A, MAP1B, MAP2, MAP2K2, MAP2K3, MAP4, MAP4K3, MAP7D1, MAPKAPK2, MARCHF8, MARK1, MATN2, MBNL2, MBTPS1, MCEE, MCHR1, MCM10, MCM2, MCM3, MCM4, MCM5, MCM6, MCM7, ME1, ME3, MEIS3, MET, METAP2, METTL25B, MGLL, MGST3, MINDY4, MINPP1, MIOX, MIS18A, MKI67, MLEC, MME, MMP8, MMP9, MND1, MOB3B, MPO, MPRIP, MRPL37, MRPL44, MRPL50, MRPS30, MRPS31, MSC, MSH2, MSH6, MSRB3, MSX1, MT2A, MTCL1, MTDH, MTUS1, MTUS2, MUC13, MXD1, MYB, MYDGF, MYH11, MYH15, MYL9, MYLK, MYO10, MYO1B, MYO1E, MYO6, MYOC, MYOM1, N4BP2L1, NAA35, NARF, NASP, NAV2, NBEAL1, NCALD, NCAPD2, NCAPD3, NCAPG, NCKAP5, NCLN, NCOA7, NCOR2, NDC1, NDC80, NDUFA6, NDUFAF2, NDUFB2, NDUFB3, NDUFB6, NDUFV1, NEK2, NELL2, NENF, NEO1, NES, NEXN, NFAT5, NFATC2, NFE2, NFIC, NFKB1, NGFR, NIBAN1, NIFK, NKD2, NKRF, NKX2-3, NKX3-2, NMB, NME1, NMT1, NNT, NOC3L, NOL4, NOL8, NOP14, NOP56, NOP58, NOSTRIN, NPHP3, NPM1, NPNT, NPTX1, NPY1R, NQO1, NR2F2, NR5A1, NRG2, NRIP1, NRK, NRN1, NRP1, NRXN2, NTF3, NTN4, NTRK2, NUCLEOLIN, NUF2, NUP37, NUSAP1, OAF, OAT, OAZ1, OLA1, OLFML2A, ORC1, ORC6, OSBPL5, OTOF, P4HB, PABIR2, PACC1, PADI4, PALLD, PALM2AKAP2, PALMD, PAM, PAM16, PAQR5, PAQR8, PARD3, PARD3B, PARP1, PBXIP1, PCDH17, PCDH18, PCDH7, PCDH9, PCLO, PCSK1N, PCSK6, PCSK7, PCYT1A, PDE3B, PDGFA, PDHA1, PDIA4, PDLIM3, PDLIM5, PEG3, PES1, PFKP, PFN2, PGD, PGLYRP1, PGP, PGRMC1, PGS1, PHACTR2, PHF5A, PHLDB2, PHLPP1, PHOSPHO1, PID1, PIGN, PIGQ, PIK3C2A, PIK3R1, PKD1L1, PKIB, PKNOX2, PLAUR, PLCB4, PLEK2, PLEKHG1, PLEKHH2, PLIN2, PLK4, PLPPR5, PLS3, PMP22, PNCK, POC1A, POLD1, POLD2, POMGNT2, POMK, POPDC1, POR, POSTN, PPBP, PPFIBP1, PPIB, PPP1R12A, PPP1R12B, PPP1R3C, PPP1R9A, PPP4R3B, PPTC7, PRC1, PRDX2, PRDX4, PRELID1, PRELP, PRICKLE1, PRIM2, PRKCI, PRKG1, PROKR2, PRPF40A, PRR5L, PRRX1, PRRX2, PRSS22, PRSS57, PSIP1, PSMA7, PSMB1, PSMB2, PSMB3, PSMB4, PSMB5, PSMB6, PSMB7, PSMC1, PSMC4, PSMD1, PSMD14, PSMD2, PSME3, PSMF1, PSTPIP2, PTBP1, PTGR1, PTH1R, PTMA, PTPN13, PTPRB, PTPRD, PTPRG, PTPRO, PUM3, PUS7, PYGL, R3HDM1, RAB11FIP5, RAB27A, RAB8A, RABEPK, RACGAP1, RACK1, RAD18, RAD51AP1, RAN, RANBP1, RAPGEF5, RASGEF1B, RBFOX2, RBM10, RBM19, RBM28, RBM8A, RBMS1, RCAN1, RCAN2, RCC1, RCC2, RCL1, RCOR2, RDH16, RERE, REXO2, RFWD3, RGL2, RGS6, RHAG, RIMS1, RINT1, RIOK3, RLBP1, RNASEH2A, RNF11, RNF150, RNF175, RNF2, ROCK2, ROR2, RORA, RPAP3, RPF2, RPL14, RPL15, RPL27, RPL27A, RPL3, RPL7A, RPLP0, RPN1, RPS10, RPS12, RPS18, RPS2, RPS26, RPS6KA2, RPS9, RPSA, RPUSD4, RRAD, RRM1, RRP1B, RSBN1L, RSPO1, RSU1, RTL5, RTN3, RUNX1T1, RXRA, S100A12, S100A5, S100A8, S100P, S100PBP, SACK1D, SAMSN1, SAP18, SAP30, SASH1, SAXO6, SCAMP5, SCARA3, SCARA5, SCML2, SCUBE3, SDC2, SDC3, SDF2L1, SDF4, SDHB, SDK2, SEC11C, SEC23B, SEC61A1, SEC61B, SEMA3D, SEMA5B, SEMA6A, SEMA6D, SENP2, SEPTIN10, SEPTIN11, SERBP1, SERINC5, SERPINB1, SERPINB9, SESN1, SESTD1, SETDB2, SF3B6, SFMBT2, SGO1, SGO2, SH3BP2, SH3GL3, SHCBP1, SHTN1, SIPA1L2, SKAP1, SKI, SLC14A1, SLC16A7, SLC1A3, SLC1A4, SLC1A7, SLC22A3, SLC24A5, SLC25A5, SLC27A3, SLC29A1, SLC2A3, SLC2A5, SLC30A1, SLC30A9, SLC31A1, SLC38A7, SLC39A10, SLC40A1, SLC45A3, SLC4A4, SLC5A6, SLC6A1, SLC6A14, SLC6A6, SLC6A9, SLC7A5, SLC8A1, SLC9A9, SLIRP, SLIT3, SLPI, SLTM, SMAD1, SMAD5, SMAD9, SMARCA1, SMARCA2, SMARCA4, SMARCB1, SMC1A, SMC2, SMC3, SMC4, SMC6, SMOC1, SMOC2, SMTN, SNAI2, SNRPB2, SNRPD1, SNRPG, SNTB2, SNUPN, SOD1, SORBS1, SORBS2, SOX17, SOX9, SPARCL1, SPATA6, SPC24, SPC25, SPCS2, SPCS3, SPDL1, SPECC1L, SPOCK2, SPPL2B, SPTB, SPTBN1, SRD5A2, SREBF1, SREBF2, SRF, SRGAP1, SRGAP3, SRI, SRM, SRP19, SRP72, SRPX2, SRRT, SRSF11, SRSF7, SSB, SSBP1, SSC5D, SSPN, SSR1, SSR4, SSRP1, ST6GALNAC4, STARD13, STAU2, STC1, STC2, STK17A, STK32C, STMN1, STOX2, STRADB, STT3A, STT3B, STXBP6, SUV39H1, SUZ12, SVIP, SYDE2, SYNE2, SYNM, SYNPO2, TAC3, TACC3, TAF8, TAGLN, TAMM41, TANC1, TAOK2, TAPBP, TARS1, TBC1D1, TBC1D9, TBC1D9B, TBCD, TCAF1, TCF7L2, TCP1, TDG, TEAD1, TEAD3, TEX36, TFE3, TFPI, TFRC, TGFB2, THOP1, TIE1, TIMM8B, TIMP1, TIMP3, TINAGL1, TIPRL, TJP1, TK1, TKT, TLE1, TLE2, TLR7, TM2D3, TM4SF1, TMED4, TMEM109, TMEM132A, TMEM167A, TMEM183A, TMEM196, TMEM26, TMEM273, TMEM47, TMEM63A, TMEM63C, TMEM70, TMT1A, TNC, TNFSF13B, TNFSF9, TNIP3, TNNI3, TNRC18, TOP1, TOP2A, TOPBP1, TPI1, TPM1, TPM2, TPPP, TPX2, TRAIP, TREM2, TREML1, TRIP13, TRMT6, TRPC3, TSHB, TSLIG3A, TSPAN15, TTC4, TTYH1, TUBA1C, TUBA4A, TUBB4B, TUBG1, TULP4, TXNDC5, TXNL4A, TXNRD1, TYW3, UBE2A, UBE2C, UBE2J1, UBE2K, UBE2S, UBE2T, UBR7, UCHL1, UCK2, UGP2, UGT8, UHRF1, UPF3A, UQCR10, UQCRB, USP11, UTRN, VAMP4, VARS1, VIM, VMA22, VPS13D, VRK1, VSTM1, WAPL, WASF2, WASL, WDFY3, WDR76, WDR86, WDSUB1, WEE1, WFDC1, WHRN, WIF1, WT1, WWC2, XAF1, XK, YAP1, YES1, ZBTB4, ZBTB47, ZEB2, ZFHX3, ZFYVE16, ZMAT2, ZNF148, ZNF365, ZNF366, ZNF503, ZNF593, ZNF608, ZNF609, ZNF618, ZNF644, ZWILCH, ZYX
